Paper: PMC9646540
Source: Rummagene, which extracts columns of genes from supplementary tables. Genes are given as human symbols even where the study used another organism, and not in the table's order.

Column: 10753_2022_1706_MOESM2_ESM.xlsx-Table_S5-Genes
Caption: **2**  Supplementary file2 (XLSX 71 KB)
Genes (15): RAD50, CLSPN, AKT1, XRCC5, SERPINA1, PARP1, RAD17, CHEK1, CHEK2, H2AX, MRE11, IL1B, ATM, TP53, BRCA1

Column: 10753_2022_1706_MOESM2_ESM.xlsx-Table_S6-Genes
Caption: **2**  Supplementary file2 (XLSX 71 KB)
Genes (25): CASP9, IL1B, ANXA5, RAD50, MTOR, MDC1, PARP1, MT-CO2, BRCA1, MRE11, TLR4, ATM, CLSPN, CHEK2, RAB7A, TLR3, ABL1, TARDBP, AKT1, H2AX, RAD17, TNF, HSPA4, CHEK1, IFNG

Column: 10753_2022_1706_MOESM2_ESM.xlsx-Table_S7-Genes
Caption: **2**  Supplementary file2 (XLSX 71 KB)
Genes (10): TP53, ATM, CXCL8, TLR3, IL10, IL1B, CHEK2, BRCA1, MDC1, MRE11
